Paper: PMC10238527
Source: Rummagene, which extracts columns of genes from supplementary tables. Genes are given as human symbols even where the study used another organism, and not in the table's order.

Column: 41467_2023_37689_MOESM3_ESM.xlsx-Fig_1a-Sensor_Location
Genes (5): ARHGEF15, C5, F5, GPANK1, MAB21L3

Column: 41467_2023_37689_MOESM3_ESM.xlsx-Fig_1b-Assoc_Sample_Loc
Genes (5): ACKR2, ATP5PF, C6, CLIC1, TWF1
